Paper: PMC9986671 (part 8 of 57)
Source: Rummagene, which extracts columns of genes from supplementary tables. Genes are given as human symbols even where the study used another organism, and not in the table's order.

Column: 41598_2023_30892_MOESM3_ESM.xlsx-GSE5281-Unnamed_321
Caption: infection (Fig. 1a and Supplementary 1). Pathway Analysis of upregulated genes showed AGE-RAGE and p5**3**  Supplementary Information 3
Genes (44): ACKR3 ACOT8 AKR1A1 ASAP1 CARD10 CARM1 CDK5RAP3 CHD9 CLIC4 COX20 CTTNBP2NL CYC1 CYTH4 DDX49 DHDDS FANCE FARSA GIT2 HNRNPM KCMF1 KRAS MAD2L1BP MCM7 MICB NMRAL1 NSD3 OSBPL8 PDRG1 PPP1R7 PTMA SGMS1 SUOX TACO1 TBC1D30 THYN1 TRA2A TRDMT1 UBR5 UTP15 WDR47 WDR89 WSB1 ZFAND6 ZNF398

Column: 41598_2023_30892_MOESM3_ESM.xlsx-GSE5281-Unnamed_322
Caption: infection (Fig. 1a and Supplementary 1). Pathway Analysis of upregulated genes showed AGE-RAGE and p5**3**  Supplementary Information 3
Genes (43): AHI1 ASB3 BCCIP BNIP1 BRINP3 C2CD5 CHTOP DNAAF1 FAM131A FANCF GLCE GNG2 GPD1L HSPB8 IRF2BP2 KIN MAST4 MOCS2 MPND MRPS2 NPM1 NUP214 PCID2 PHTF2 PLXNA2 RAP2A RETN RSPH1 SHQ1 SLC39A3 SLC4A2 TBP TLE3 TTC14 UBE3A UBN1 USO1 WDR1 YIPF2 ZGPAT ZNF133 ZNF391 ZNF559-ZNF177

Column: 41598_2023_30892_MOESM3_ESM.xlsx-GSE5281-Unnamed_323
Caption: infection (Fig. 1a and Supplementary 1). Pathway Analysis of upregulated genes showed AGE-RAGE and p5**3**  Supplementary Information 3
Genes (42): ABL1 ADPGK ANKHD1-EIF4EBP3 ARHGEF9 ATP6V0C BUD31 CDKN1A CHD6 CNR2 COPS3 COX10 ELK1 ERMN GCLC GNPTG LDB2 MAML2 MAP2K4 METTL21A OSBPL3 PACS2 PLAA PRDM15 PRDM2 PRKCE RBM25 RPA1 RPL36A-HNRNPH2 RPS7 SCD TAF8 TIMM8B TMEM260 TOB1 TPGS1 TRIO UBXN1 USP1 VPS18 WDR48 WDR55 YIPF4

Column: 41598_2023_30892_MOESM3_ESM.xlsx-GSE5281-Unnamed_324
Caption: infection (Fig. 1a and Supplementary 1). Pathway Analysis of upregulated genes showed AGE-RAGE and p5**3**  Supplementary Information 3
Genes (41): AMD1 ANAPC11 ANKRD40 ARMC9 BTG1 CAB39L CAD CKB COPS6 CRIPT CSDE1 CUEDC2 CWC27 DDX18 DENND6B DYNC2I1 FIBP GLS KANSL3 MAML2 MEA1 MMGT1 MRPS21 MSANTD3 MXI1 NASP OSBPL2 PHB2 PHF20 PITPNC1 POLD1 RHOQ RNF139 RNF170 SUPT16H SUPT7L SYT4 TMEM208 TTC13 WDR75 ZFAND1

Column: 41598_2023_30892_MOESM3_ESM.xlsx-GSE5281-Unnamed_325
Caption: infection (Fig. 1a and Supplementary 1). Pathway Analysis of upregulated genes showed AGE-RAGE and p5**3**  Supplementary Information 3
Genes (43): ADI1 AFF4 ATG16L1 CANX CDKN2D CHM DDX51 DNAAF2 DNAJB14 EHD4 ENOSF1 FANCC FKBP14 FYTTD1 GALNT10 GALNT6 GTPBP1 HNRNPH3 LHX2 MTDH MTR ORMDL1 PRPF40A RAB6B RBM42 REV1 RNF138 RPL6 RPL7 RPP14 RRP9 SETD3 SMC5 SNRPE SSRP1 TFAP2C TGS1 TMX4 UBE2G1 UBE3B UFSP1 USP7 WDFY2

Column: 41598_2023_30892_MOESM3_ESM.xlsx-GSE5281-Unnamed_326
Caption: infection (Fig. 1a and Supplementary 1). Pathway Analysis of upregulated genes showed AGE-RAGE and p5**3**  Supplementary Information 3
Genes (43): ATG14 CACYBP CAPRIN1 CDK10 CDK11A CDKN2C CHM CNST COPS3 CPD CREB3L1 DDX11 GEM GLA GSN HNRNPUL1 ING4 MAP2K1 MASTL MED7 MYO9A NARS1 PLXNA4 PTK2B RND1 RPL7 SH3KBP1 SLC20A2 SLC4A4 SLU7 SOD1 SPRED2 ST3GAL5 SYT3 TAX1BP1 TNIK TOLLIP TSNARE1 TTC1 TTC17 UBE2Z VPS72 ZNF385D

Column: 41598_2023_30892_MOESM3_ESM.xlsx-GSE5281-Unnamed_327
Caption: infection (Fig. 1a and Supplementary 1). Pathway Analysis of upregulated genes showed AGE-RAGE and p5**3**  Supplementary Information 3
Genes (41): ANTKMT AP1M1 AP2B1 CARS2 CCND2 CDK13 CEP72 CFAP20 CFAP210 COPS5 COPS8 COX6A1 CSNK1A1 DCAF6 DDX18 DHDDS ELP4 FMNL2 GDI2 HNRNPC LUC7L NOL9 OSTC PABPC1 PEDS1-UBE2V1 PIDD1 PPP2CA PPP2R5E RALGAPA1 REV1 RRM1 SMG9 SMUG1 SREK1 SYT1 TFB2M TRIM6 UTP18 WDR81 ZNF768 ZSCAN31

Column: 41598_2023_30892_MOESM3_ESM.xlsx-GSE5281-Unnamed_328
Caption: infection (Fig. 1a and Supplementary 1). Pathway Analysis of upregulated genes showed AGE-RAGE and p5**3**  Supplementary Information 3
Genes (42): ACOT7 ANAPC13 ARHGEF7 ASH2L CEP85 CHCHD7 COA6 DYRK1A EEF1A1 ELP6 GATC GJA1 GNAS KANSL1 MMUT NAT10 NLE1 NOS1 OSBPL6 PBLD PGRMC1 PHF12 PPID RAB11A RELCH RSPH3 RTTN SARNP SCYL2 SETD5 ST3GAL2 SUPT3H SYNJ1 TIMM8B TTC13 UBL3 WDFY3 WDR74 YARS2 YWHAQ ZNF554 ZNF770

Column: 41598_2023_30892_MOESM3_ESM.xlsx-GSE5281-Unnamed_329
Caption: infection (Fig. 1a and Supplementary 1). Pathway Analysis of upregulated genes showed AGE-RAGE and p5**3**  Supplementary Information 3
Genes (41): ADAM17 AIFM1 APRT BCL6 BTG1 CELSR3 CEP97 CNOT10 COA5 DAPK1 EP300 ERCC3 FARSB GEMIN7 GET4 HMOX2 HUS1 KIF11 LEMD3 MCM7 NAPA NFIA PDE4D PGRMC2 POLG PURA RBM38 RSL1D1 SCD SEH1L SMG8 SNRPB TCF3 TNK2 TSG101 TTC19 TTI2 TUBB4B WDR91 ZSCAN21 ZSCAN32

Column: 41598_2023_30892_MOESM3_ESM.xlsx-GSE5281-Unnamed_330
Caption: infection (Fig. 1a and Supplementary 1). Pathway Analysis of upregulated genes showed AGE-RAGE and p5**3**  Supplementary Information 3
Genes (42): BCKDHB CCNA2 CCT8 CDK5RAP2 CHPT1 CHURC1 COPS2 CPQ CROT CUX1 CYP1B1 DNAJB11 DUS2 ENY2 GATM ING1 INHBB LDB1 LRRC37A3 NARS1 NEDD1 NUDT9 PCYOX1L PLGRKT PPIB PRKCE RAB31 RABGAP1 RBM6 RFC2 SETD4 SLC30A5 SLIRP SMG5 SUN2 TRAPPC9 VPS26A VPS35 WARS2 WDR75 ZNF280B ZSCAN26

Column: 41598_2023_30892_MOESM3_ESM.xlsx-GSE5281-Unnamed_331
Caption: infection (Fig. 1a and Supplementary 1). Pathway Analysis of upregulated genes showed AGE-RAGE and p5**3**  Supplementary Information 3
Genes (39): ADAM10 ARHGEF12 ARMC9 ARPC5L ATP5MC2 AXIN2 CCT5 COP1 COX15 DAB1 DDX10 EDF1 EMID1 ENSA FOSB GALE HINT2 KAT6B KIF2A KRAS MCM8 MESP1 MKKS PLAA PRELID1 PRR11 PXDC1 RHOBTB3 SEC23IP SERTAD2 SMG5 STX18 SYT9 TAF13 TPP2 UBL5 WDR62 ZNF165 ZNF81

Column: 41598_2023_30892_MOESM3_ESM.xlsx-GSE5281-Unnamed_332
Caption: infection (Fig. 1a and Supplementary 1). Pathway Analysis of upregulated genes showed AGE-RAGE and p5**3**  Supplementary Information 3
Genes (40): AGGF1 ARHGEF12 ARID1B ATG14 CANX CARM1 CCNG2 CDK5RAP3 CDK6 COPS8 DCAKD DERL2 DGKE DIABLO GNS GPATCH4 GTF2B HAUS2 KCTD2 METTL6 MOCS2 MX2 NPM1 PHF8 PPIH PRKCI PRR13 PSMD11 RARS1 SETD1B SPTLC2 SYT7 SYTL2 TK2 UFSP1 VGF VIM VPS26C YBX3 ZNF319

Column: 41598_2023_30892_MOESM3_ESM.xlsx-GSE5281-Unnamed_333
Caption: infection (Fig. 1a and Supplementary 1). Pathway Analysis of upregulated genes showed AGE-RAGE and p5**3**  Supplementary Information 3
Genes (41): ACOT13 ARMC1 ARPC1A ATP13A3 ATP6AP1 ATPSCKMT BCL2 CCDC148 CDK5RAP2 CTDSP1 ETV6 GTPBP4 HMBOX1 HTRA2 IBA57 KAT6A LCLAT1 MAP3K12 MBNL2 MRTFA MTDH MTG2 NFATC2 PEX3 PHAX PPIG RAD1 RBM3 RIOK2 RSPH3 SCRIB SMG6 STK17B TBL1X TMEM232 TPMT UFC1 YIPF3 ZMYM5 ZNF394 ZNF768

Column: 41598_2023_30892_MOESM3_ESM.xlsx-GSE5281-Unnamed_334
Caption: infection (Fig. 1a and Supplementary 1). Pathway Analysis of upregulated genes showed AGE-RAGE and p5**3**  Supplementary Information 3
Genes (41): ATG12 CCNYL1 DAPK1 DCAKD DDX10 EEF1D ERCC5 EXOSC7 FLCN GAP43 GNAO1 GTF2B HNRNPUL2 KNSTRN MAD2L1 MAFK MAP4K3 NCOA7 NFATC4 NFYB PARD3 PEX1 PNKD PODNL1 POLR1D PPIB PPP3R1 PSMD13 QSOX2 RPN2 RRP15 SDHC SLC4A2 SMG9 TEAD2 TSLIG3A UBL5 VCPIP1 YBEY ZNF318 ZNF770

Column: 41598_2023_30892_MOESM3_ESM.xlsx-GSE5281-Unnamed_335
Caption: infection (Fig. 1a and Supplementary 1). Pathway Analysis of upregulated genes showed AGE-RAGE and p5**3**  Supplementary Information 3
Genes (41): AHI1 ANKLE2 AXIN2 BMPR2 BRD3 CFAP57 CFL1 CLPP COA7 DAAM1 DIABLO DLAT DNAI4 DNAJC9 EOGT ESYT1 GLA GLRX5 HNRNPL LDHA NTMT1 NUP93 PABPC1 PAK4 PCNP PHB2 PHIP PTGES3 RAF1 RNF187 RPL10A SERPINF1 SETBP1 SRP19 TEAD4 TMEM245 TVP23B UBE4B UBL7 WDR45 WDR70

Column: 41598_2023_30892_MOESM3_ESM.xlsx-GSE5281-Unnamed_336
Caption: infection (Fig. 1a and Supplementary 1). Pathway Analysis of upregulated genes showed AGE-RAGE and p5**3**  Supplementary Information 3
Genes (38): ABCC10 ALS2 ATP6AP2 COPS4 DNAJB9 DPAGT1 EEF1E1 FGF14 GPATCH8 GTPBP1 HNRNPM IRAK4 MAML1 MAP1B MAP2K1 MAP3K3 MCM7 MNT NDUFA13 NFYC NPEPPS NUP54 OSCP1 PAAF1 PAWR PNPO PPIA PRDX4 RNASEH1 RRP1 SDHB SLC41A3 SOX13 TCTA TIMM17A TPI1 UBXN4 WDR81

Column: 41598_2023_30892_MOESM3_ESM.xlsx-GSE5281-Unnamed_337
Caption: infection (Fig. 1a and Supplementary 1). Pathway Analysis of upregulated genes showed AGE-RAGE and p5**3**  Supplementary Information 3
Genes (39): AEN ANAPC13 BLOC1S1 CLPP COQ10A CSAD DAP3 DELE1 EEF1A1 ELK4 EPRS1 EXOC8 FKBP5 ILKAP KNSTRN MCM8 MEX3A MRTFA NAA38 NSFL1C NUP93 OPA1 PALLD PBRM1 PGRMC2 PPID PTMA RANBP9 RASGRP2 SCARB2 SEC11A SVIP SYS1 TMEM248 TTC38 TUBB6 UBXN10 USP48 ZNF148

Column: 41598_2023_30892_MOESM3_ESM.xlsx-GSE5281-Unnamed_338
Caption: infection (Fig. 1a and Supplementary 1). Pathway Analysis of upregulated genes showed AGE-RAGE and p5**3**  Supplementary Information 3
Genes (39): ADI1 ARMC1 CHI3L1 CNST COPS5 COX6C CTBP1 CTDSPL CWC25 DDX6 EXOC7 FBXL17 FKBPL GRK4 HEATR5B IFT27 IFT46 IQCH IZUMO4 KRI1 LAMP1 LNP1 NARF NUP205 PSPC1 RPL29 RTN4 SELENOI SERTAD2 SNRPB TBC1D19 TERF1 TGIF2 TLK1 UFSP2 VPS11 WDR81 WDR89 YWHAZ

Column: 41598_2023_30892_MOESM3_ESM.xlsx-GSE5281-Unnamed_339
Caption: infection (Fig. 1a and Supplementary 1). Pathway Analysis of upregulated genes showed AGE-RAGE and p5**3**  Supplementary Information 3
Genes (40): AIFM1 APOA1 ASH1L CAD CBFB CDK5 CHCHD5 CNTN3 COX14 DAAM2 DCTN5 DNAJA1 EEF1D ETV5 EXOSC9 FGF9 FUT8 GRHL1 HNRNPD KBTBD6 MEX3C NDUFB11 NUP188 PHB2 PLCB4 PLEKHO2 PNPO PRKDC RALGAPA2 RPL6 SEH1L SHANK2 TFG TNPO1 TSG101 UBA52 VMA22 WDFY1 ZC2HC1A ZNF764

Column: 41598_2023_30892_MOESM3_ESM.xlsx-GSE5281-Unnamed_340
Caption: infection (Fig. 1a and Supplementary 1). Pathway Analysis of upregulated genes showed AGE-RAGE and p5**3**  Supplementary Information 3
Genes (39): CAVIN2 CDK5RAP1 DDX20 DEAF1 EDF1 ELOC FHOD1 GALK2 GLS GPR137C HYCC2 ITPA MORC2 MPC2 MRPS35 MTG2 NDUFB10 NEDD4L NRXN3 NUP205 P2RX4 PARP2 PDS5A PEX13 PFDN4 PHACTR4 PJA2 PLA2G12A PLAA PRKDC RAB6A ST3GAL5 TARDBP TATDN1 TKT USP2 WDR81 YWHAZ ZFP62

Column: 41598_2023_30892_MOESM3_ESM.xlsx-GSE5281-Unnamed_341
Caption: infection (Fig. 1a and Supplementary 1). Pathway Analysis of upregulated genes showed AGE-RAGE and p5**3**  Supplementary Information 3
Genes (39): BCL10 CEP57 CHCHD2 CNRIP1 COPS2 COPZ1 COX10 COX18 CYLD DYRK1A ELK4 EXOC5 EXOC8 GART GGPS1 GPR161 KBTBD7 LUC7L MACROD1 MAT2B MORC2 MRPS33 NCOA4 OGDHL OSBPL8 PCNT PLEKHG3 POLR3B PPIE RBM48 SLC3A2 SMC1A SRCAP SSR1 TOR1AIP1 TTI2 VEGFA WDR62 ZNF397

Column: 41598_2023_30892_MOESM3_ESM.xlsx-GSE5281-Unnamed_342
Caption: infection (Fig. 1a and Supplementary 1). Pathway Analysis of upregulated genes showed AGE-RAGE and p5**3**  Supplementary Information 3
Genes (40): ACTG1 ALG10B ARPP19 ASH1L BCL9L CCT4 CNOT10 CPXM2 DDX1 DDX19A DENND1B DPP9 DPY19L4 EIF2B3 GART GNS GOSR2 GPX1 HEATR1 HNRNPK JDP2 LEMD3 MTF2 NAA60 NRBF2 PABIR1 PCMT1 POLD3 POLR3C PPIH PPME1 PRDM11 SFPQ SMC1A SRP19 TADA1 UACA ZFX ZNF326 ZNF75A

Column: 41598_2023_30892_MOESM3_ESM.xlsx-GSE5281-Unnamed_343
Caption: infection (Fig. 1a and Supplementary 1). Pathway Analysis of upregulated genes showed AGE-RAGE and p5**3**  Supplementary Information 3
Genes (39): ADD1 AKR7A2 ANAPC10 AP4B1 ASF1A ASXL2 DBR1 DNAAF10 DNAJC3 DNAJC7 DNMT3A EXOC4 HNRNPD KLHL7 LZTS2 MAP3K3 MORF4L1 MPZ MRPS34 NUB1 NUP214 OSBPL3 OXLD1 PHF2 PMAIP1 PPIG PRKDC RAD9B RAP1GDS1 RIC8B RNF166 RREB1 RTP1 SAMSN1 SFPQ TAF1D TIMM9 UBE2F ZDHHC17

Column: 41598_2023_30892_MOESM3_ESM.xlsx-GSE5281-Unnamed_344
Caption: infection (Fig. 1a and Supplementary 1). Pathway Analysis of upregulated genes showed AGE-RAGE and p5**3**  Supplementary Information 3
Genes (40): ADH5 CAPN7 CHD6 COQ10B CTDSP1 DCTN4 DDX18 DDX20 DRG1 EPCAM EXOSC7 FAM149A HBP1 HMGN2 MORF4L2 NAMPT NDUFA11 NDUFV3 NOA1 NPM1 NTHL1 OSBPL2 PCYOX1 PHF12 PRR13 RAB5A RAP2A RNF114 RPS6KC1 SETD2 SORD TBC1D23 TMEM203 TMEM230 TMEM242 TRAPPC11 TTC4 USP14 VPS16 WDR62

Column: 41598_2023_30892_MOESM3_ESM.xlsx-GSE5281-Unnamed_345
Caption: infection (Fig. 1a and Supplementary 1). Pathway Analysis of upregulated genes showed AGE-RAGE and p5**3**  Supplementary Information 3
Genes (38): ANAPC11 ARHGEF10L BCL10 BMS1 CNST DNAAF2 DRG2 EXOC5 EXOSC5 FKBP2 HNRNPC KHSRP KIAA0319L LANCL2 LUC7L MANBAL MIB2 MVB12B NDUFAB1 NME1-NME2 NRSN2 PHYHIPL POU5F1B PRELID1 RAD51C RNF138 RRBP1 RSL24D1 SIKE1 SLC4A11 SSH1 TLE4 TMEM38A TSNARE1 USP10 VSTM2L ZC3H15 ZWILCH

Column: 41598_2023_30892_MOESM3_ESM.xlsx-GSE5281-Unnamed_346
Caption: infection (Fig. 1a and Supplementary 1). Pathway Analysis of upregulated genes showed AGE-RAGE and p5**3**  Supplementary Information 3
Genes (38): AEBP2 AGPAT1 AMD1 ATXN7L3B BCL2 BPTF CDK5RAP2 CEP89 GCLC LDB2 MCM4 MNT MTDH NFX1 NOM1 NUP88 PARN PEBP1 PRDX5 RAF1 RBM39 REPS2 RNASEH1 RPS19 SF3A1 ST13 ST3GAL2 TFDP2 TFG TLE3 TMEM165 TRIP10 TTC1 UEVLD WDR48 WDR74 ZNF791 ZNF84

Column: 41598_2023_30892_MOESM3_ESM.xlsx-GSE5281-Unnamed_347
Caption: infection (Fig. 1a and Supplementary 1). Pathway Analysis of upregulated genes showed AGE-RAGE and p5**3**  Supplementary Information 3
Genes (41): AFF1 AP2B1 BLOC1S6 CARF CEP57 CTNNB1 DNAJC6 FAHD1 GART GRK4 HDAC5 HEATR5B HUS1 INSIG1 MCM6 MKRN1 MTDH NFATC3 NOSIP OGA OPA1 PCGF2 PGRMC2 PHF1 PPIA RIC8B RNF4 RPL36AL SAMHD1 SASH1 SLC3A2 SLU7 SNIP1 ST3GAL3 TM9SF3 TOR3A UBXN10 VPS16 VPS18 WDR90 ZNF777

Column: 41598_2023_30892_MOESM3_ESM.xlsx-GSE5281-Unnamed_348
Caption: infection (Fig. 1a and Supplementary 1). Pathway Analysis of upregulated genes showed AGE-RAGE and p5**3**  Supplementary Information 3
Genes (40): AP1S2 APTX BANF1 CDK19 CEP63 CHST11 DAD1 DDX18 DDX6 FDFT1 FTH1 GALK2 GNAQ GPHN GRK6 HDAC2 HDAC4 HMMR KNSTRN LDHA MTHFR NAPA NXF1 PCID2 PPP1R2 PSMB10 RAB5A SCAF4 SCAND1 SDHC SETD5 TAF13 TAF1D TCF7L1 TOMM5 UBE2B USP7 WDR26 WDR41 ZNF768

Column: 41598_2023_30892_MOESM3_ESM.xlsx-GSE5281-Unnamed_349
Caption: infection (Fig. 1a and Supplementary 1). Pathway Analysis of upregulated genes showed AGE-RAGE and p5**3**  Supplementary Information 3
Genes (40): ADAM10 ADAM17 CADPS CALB1 CCT8 CLCN6 CMSS1 COX11 CSAD CYTH2 FAM120AOS GNAS GTPBP4 H2AC6 HDAC2 LUC7L MAP2K2 MEGF9 NDUFB11 NOL7 NOS1AP NTHL1 ORC3 PHF20 PRDX1 RHBDD3 RNF138 RREB1 SEPHS2 SNAPIN TAF1C TGS1 TIMM9 TM9SF2 TMEM192 TNPO3 TTC23 USO1 WDR74 ZNF771

Column: 41598_2023_30892_MOESM3_ESM.xlsx-GSE5281-Unnamed_350
Caption: infection (Fig. 1a and Supplementary 1). Pathway Analysis of upregulated genes showed AGE-RAGE and p5**3**  Supplementary Information 3
Genes (41): ATG12 ATOH8 CCT7 CEBPD CEP70 COA6 COG8 DAGLB DIABLO DIDO1 GALE GET3 GPAM HECTD1 ING1 KLHL28 LMTK2 LYST MIDN MKRN3 NKX2-2 NUP85 PDE4DIP PLK4 PPP2R3C PRRC2C RAB40B RPP38 RTTN SHQ1 TRMT5 UBE2Q1 UBR5 USE1 USO1 USP4 WDR20 WDR75 XIAP YARS1 ZNF140

Column: 41598_2023_30892_MOESM3_ESM.xlsx-GSE5281-Unnamed_351
Caption: infection (Fig. 1a and Supplementary 1). Pathway Analysis of upregulated genes showed AGE-RAGE and p5**3**  Supplementary Information 3
Genes (41): ABHD16A ABLIM1 ADPRM ANKRD44 BMPR2 CAND1 CXCR4 DDX1 DDX10 DNAJB9 EXOSC2 GLI4 HES1 HS3ST2 IRF2BP1 JUNB KLHL7 METTL18 NAA25 NFATC1 NR1D2 NRM NUP88 PAPSS1 PPP1R2 PPP1R8 PRPF6 PSPH RFWD3 SDHC SERGEF SETD1B SLC35H1 SMG6 SPATA33 SREK1IP1 TTC27 TULP3 UBE2H VPS11 ZNF789

Column: 41598_2023_30892_MOESM3_ESM.xlsx-GSE5281-Unnamed_352
Caption: infection (Fig. 1a and Supplementary 1). Pathway Analysis of upregulated genes showed AGE-RAGE and p5**3**  Supplementary Information 3
Genes (38): ADAMTSL4 BNIP1 CD55 CDC7 CPQ FMNL3 GALNT10 GTPBP8 HTRA2 IER2 LSM14B MAD2L1BP NR1D1 NUP88 PABPN1 PDCD6IP PDHB PDLIM5 PHTF1 PNPLA3 PPP1R7 RASGEF1C RLIM RPL14 RPS15A RPS6 RSBN1L SELENOI SH3BGRL SLC35A2 TINF2 TMEM138 UBE2A UBE2B UBE4B VPS25 ZNF148 ZNF785

Column: 41598_2023_30892_MOESM3_ESM.xlsx-GSE5281-Unnamed_353
Caption: infection (Fig. 1a and Supplementary 1). Pathway Analysis of upregulated genes showed AGE-RAGE and p5**3**  Supplementary Information 3
Genes (40): ACSS1 AMD1 ATG13 BMS1 CCT5 CDK5RAP3 CFAP20 CHCHD5 CHD9 COCH COG2 DNAJC14 DROSHA EDC3 ELL2 ENSA FAM167A GDAP1L1 GEM GRM1 KAT6A MCL1 METTL8 MGME1 MICOS10 MTG2 NR1D1 NRBF2 NUP155 NUP160 OTUD4 PA2G4 PPIH QRICH1 RALBP1 RFC2 RRP36 ST3GAL1 UBN2 ZNF398

Column: 41598_2023_30892_MOESM3_ESM.xlsx-GSE5281-Unnamed_354
Caption: infection (Fig. 1a and Supplementary 1). Pathway Analysis of upregulated genes showed AGE-RAGE and p5**3**  Supplementary Information 3
Genes (40): ASXL1 CA8 CCT4 CDK5RAP2 CLASP1 CNOT12 DENND4A DHDDS DROSHA ERCC5 GTPBP1 HECTD1 HES1 MAP4K3 MAPDA MEX3C NMRAL1 OSBPL9 OTUD5 PAIP2 PDE10A PDE8A PHC3 PLD3 POR PPP1R7 PRORP PRR3 PTBP3 RPGRIP1L RPH3AL SLC16A14 ST3GAL1 ST3GAL2 TK2 TLK2 TUBB6 WDFY2 ZNF318 ZNF397

Column: 41598_2023_30892_MOESM3_ESM.xlsx-GSE5281-Unnamed_355
Caption: infection (Fig. 1a and Supplementary 1). Pathway Analysis of upregulated genes showed AGE-RAGE and p5**3**  Supplementary Information 3
Genes (41): ABHD10 ANGPT1 ATAD3A CEP68 CLASP2 COA3 DDX42 DNAJA1 DNAJB9 EHD4 ERF FDFT1 GTPBP4 HMOX2 HNRNPK HNRNPM IL6R JARID2 KARS1 LPIN1 LTO1 MEX3A MYBL1 NAA60 NUP214 PPID PTK2B PTP4A2 SF3B1 SPOCD1 SRP19 SULT4A1 SUZ12 TAF3 TIMM44 TMEM209 TMEM242 TNPO1 TSNAX UBE2W UBN2

Column: 41598_2023_30892_MOESM3_ESM.xlsx-GSE5281-Unnamed_356
Caption: infection (Fig. 1a and Supplementary 1). Pathway Analysis of upregulated genes showed AGE-RAGE and p5**3**  Supplementary Information 3
Genes (38): ATG12 ATP6V1A BRD4 CCDC50 CDK19 CDKN2D CFAP20 DIAPH1 DNAJA3 EHD4 EIF4E2 GALNT9 GALNTL6 GNPTG HBP1 HMCES HNRNPUL1 IFT38 MAP3K3 MIDN MKKS NPM1 OSBPL3 PHYH PPP1R8 PRPF4 PSIP1 RPP14 TAF1 TCF7L2 TEAD2 TIMM50 TXNRD2 UBE2A VPS16 WDR75 ZC3H10 ZNF394

Column: 41598_2023_30892_MOESM3_ESM.xlsx-GSE5281-Unnamed_357
Caption: infection (Fig. 1a and Supplementary 1). Pathway Analysis of upregulated genes showed AGE-RAGE and p5**3**  Supplementary Information 3
Genes (38): ABCF2 ADI1 ADNP AP4B1 CFAP210 CFL2 CFLAR CSNK1A1 FZD7 GLOD4 GTPBP4 HNRNPC ILKAP LMO4 MAU2 MAVS MGME1 OSBPL2 PNPLA8 POFUT4 PRDM15 PRDM4 PRELID1 RBM39 SERPINI1 SFT2D2 SSR4 TAF15 TBC1D20 TBP TNFAIP3 TUT7 UBN1 VCPIP1 WDR37 WDR81 YIPF3 YWHAH

Column: 41598_2023_30892_MOESM3_ESM.xlsx-GSE5281-Unnamed_358
Caption: infection (Fig. 1a and Supplementary 1). Pathway Analysis of upregulated genes showed AGE-RAGE and p5**3**  Supplementary Information 3
Genes (39): ARID3B ATG16L2 ATP5IF1 ATPSCKMT CEP85 CLPP COPA CPEB3 CTH CUL4A DCAKD EXOC7 FAHD1 FKBP5 GGPS1 GLRX3 GSS HNRNPD HNRNPU IGF2R IRF2BP2 KIDINS220 LAMP2 MBTPS1 ORMDL1 RMDN3 SHPK SLC35A3 SMARCD2 TCEANC TMEM245 TRIAP1 TTC7A TXN USP1 WBP1L XPC YIPF4 ZSCAN21

Column: 41598_2023_30892_MOESM3_ESM.xlsx-GSE5281-Unnamed_359
Caption: infection (Fig. 1a and Supplementary 1). Pathway Analysis of upregulated genes showed AGE-RAGE and p5**3**  Supplementary Information 3
Genes (39): ARPP19 CAPRIN1 CELSR3 CEP89 COPZ1 DDX56 DRG1 ELP2 FANCC FARSA H2BC5 HNRNPLL IRAK4 IRF2BP2 KIDINS220 KLF9 LAMC1 LYSET MEIS2 MORC2 NCOR2 NIFK NOTCH2 NR1D2 NSL1 NUP205 PAPOLA PCLAF PLEKHA3 PPT1 PRKD2 PSMD13 SECISBP2L STMN3 TAF13 TMEM230 TUBB4B UBE2G2 WDFY1

Column: 41598_2023_30892_MOESM3_ESM.xlsx-GSE5281-Unnamed_360
Caption: infection (Fig. 1a and Supplementary 1). Pathway Analysis of upregulated genes showed AGE-RAGE and p5**3**  Supplementary Information 3
Genes (39): ANAPC11 ANKRD17 BCKDHB BCOR CEP57 CHD3 COX10 DNAJA2 DNAJB4 DNAJC3 DRG2 ELP2 EPN1 FANCF GEMIN7 GNB2 GPATCH4 HBP1 HSPE1 KAT2B KIFC2 MZT1 NBN NLE1 NR1D2 PRR13 RAD18 RMDN2 RSRC2 SGPP1 SUOX SYT7 TBC1D31 TUBB4B TUFM UBA6 UGCG WDR47 ZNF394

Column: 41598_2023_30892_MOESM3_ESM.xlsx-GSE5281-Unnamed_361
Caption: infection (Fig. 1a and Supplementary 1). Pathway Analysis of upregulated genes showed AGE-RAGE and p5**3**  Supplementary Information 3
Genes (39): AFF4 ASXL2 BLOC1S6 CDC42SE1 COPB2 COPS4 CPEB4 DCAF10 DENND1A DNAJC1 EHBP1L1 ELP3 ELP6 EXOC4 FDX2 FKBP2 FMNL2 GPATCH3 KHSRP MIMS1 MYO9A NASP NAV2 NR1D1 PNKD PRDX6 PRKDC SETD5 SNRPN SOD1 TBC1D16 TNRC6B TSNARE1 TTI2 UBE2N VEGFA VPS45 ZCCHC9 ZNHIT2

Column: 41598_2023_30892_MOESM3_ESM.xlsx-GSE5281-Unnamed_362
Caption: infection (Fig. 1a and Supplementary 1). Pathway Analysis of upregulated genes showed AGE-RAGE and p5**3**  Supplementary Information 3
Genes (40): ABHD17B ADSS2 ATG2B CMSS1 COPS3 ELP4 ETV6 FAM174A GEMIN8 GIPC2 GMEB1 GPCPD1 IFITM3 MEX3C NAA60 NOTCH1 ODAD3 PHTF1 PLIN3 RAB11B RNF146 SCFD1 SKIC8 SMC6 STK4 TAF8 TCF20 TFDP2 TPM3 TUBB2B UBA1 UBE2S USP53 VEZT VPS45 WDR70 WEE1 YARS1 ZNF134 ZNF33B

Column: 41598_2023_30892_MOESM3_ESM.xlsx-GSE5281-Unnamed_363
Caption: infection (Fig. 1a and Supplementary 1). Pathway Analysis of upregulated genes showed AGE-RAGE and p5**3**  Supplementary Information 3
Genes (38): ANKRD16 ARPP19 BCOR BTG1 CCDC90B CEP57 DCAF5 DENND4A ELP5 EMG1 ENPP5 ERCC1 GSE1 HNRNPL LHX2 LYL1 NBR1 NOA1 NTHL1 ODAD3 OSTM1 OXLD1 PAXBP1 PXK RALGAPA2 SGSM2 SMG6 SSPN TBC1D2 TCERG1 TCF3 TUBB2A UBE2T UGGT1 XPC ZMYND8 ZNF133 ZNF33A

Column: 41598_2023_30892_MOESM3_ESM.xlsx-GSE5281-Unnamed_364
Caption: infection (Fig. 1a and Supplementary 1). Pathway Analysis of upregulated genes showed AGE-RAGE and p5**3**  Supplementary Information 3
Genes (37): ADO AIFM1 AQP1 BAX BCL10 CHCHD10 COP1 CPD EHD1 FOSB GCLM GLA GRK4 HBP1 HDGF HEATR5A INSIG1 MLEC NDRG3 NOS1AP PDS5A PHF20 PPIL1 RER1 SAMSN1 SETD3 SLC30A9 SLC35B3 SMC3 TAF7 TBC1D7 TMED10 TRIP12 UBE2Q1 VPS16 VRK1 WDR12

Column: 41598_2023_30892_MOESM3_ESM.xlsx-GSE5281-Unnamed_365
Caption: infection (Fig. 1a and Supplementary 1). Pathway Analysis of upregulated genes showed AGE-RAGE and p5**3**  Supplementary Information 3
Genes (38): ANKRD11 ARPP19 CLTC CRY2 DCAF4 DNAJC27 ELP6 FAM120AOS GOLGA4 HEMK2 IFT46 KIFC2 KLHL12 LAMTOR4 LRRFIP2 MAD2L1 MCM6 NDUFB10 PAM PCID2 PDCL PGD PHF20 RAD1 RANGRF RPL10 RPL35A RRP7A SELENOT SLC35B4 SQLE TASP1 TCF3 TIMM44 TMEM186 TRIM2 TRPM7 VEZT

Column: 41598_2023_30892_MOESM3_ESM.xlsx-GSE5281-Unnamed_366
Caption: infection (Fig. 1a and Supplementary 1). Pathway Analysis of upregulated genes showed AGE-RAGE and p5**3**  Supplementary Information 3
Genes (39): ABCE1 AK3 ANAPC10 AP3S1 ATP6V1B2 BTF3 CEBPB COX20 CYRIB DDX59 DIABLO DNAH7 GFER HDAC10 LSM14A MAD2L1 MEX3A MTFMT NDUFV1 OTUD4 PHB2 PHF1 PHF3 PLIN3 PPP3R1 R3HDM1 RNF41 RPL11 RPS28 SLC35D4 SMG5 SSU72 TCERG1 TJAP1 TMEM245 TPP2 WASHC4 WDR11 ZNF608

Column: 41598_2023_30892_MOESM3_ESM.xlsx-GSE5281-Unnamed_367
Caption: infection (Fig. 1a and Supplementary 1). Pathway Analysis of upregulated genes showed AGE-RAGE and p5**3**  Supplementary Information 3
Genes (35): ANKRD13D ARHGEF12 ATP6V1D BLOC1S6 BTF3L4 CEBPD CHM COX20 CRY1 DCAF6 DPAGT1 FTH1 GTF2B HNRNPK ING4 KLC1 LMTK2 MAP3K11 MORF4L1 MTOR PITPNA PLD3 PPP4C PRELID1 PYGB RAN RNF4 RPS15 TMEM127 TMEM160 TRIO TTC23 UBE2W WDR45 ZNF365

Column: 41598_2023_30892_MOESM3_ESM.xlsx-GSE5281-Unnamed_368
Caption: infection (Fig. 1a and Supplementary 1). Pathway Analysis of upregulated genes showed AGE-RAGE and p5**3**  Supplementary Information 3
Genes (37): ADAR BMPR1A CCDC69 CDKN1A COX10 DDX50 DSTYK FUBP3 GLS GRK4 GTF2E2 HNRNPD HTRA2 ILF3 IRF2BP1 JADE1 LDHA MAP3K12 MIDN NAA35 NASP NME1-NME2 PARK7 PDCD2L PNRC2 RIC8B RNF19B RO60 RPS19 RPS6KA2 SDHC TCTN3 TIMM10 TMEM186 UBL7 WDR27 ZNF174

Column: 41598_2023_30892_MOESM3_ESM.xlsx-GSE5281-Unnamed_369
Caption: infection (Fig. 1a and Supplementary 1). Pathway Analysis of upregulated genes showed AGE-RAGE and p5**3**  Supplementary Information 3
Genes (37): ACBD5 ANXA6 BTG1 CCNB1 CEP68 CUL4A DPF3 ELMOD2 EP400 GET3 HP1BP3 INA IRS2 JADE2 MAML1 MCAT NDUFC2-KCTD14 NIPAL3 NSL1 NTHL1 NUCLEOLIN PPP1CB PPT1 PSAP RNPS1 RPS6KA3 RRP9 RUNDC3A SLC1A4 TACO1 TNFAIP1 TTC38 UBE2S UBL3 WDR26 WDR70 ZNF771

Column: 41598_2023_30892_MOESM3_ESM.xlsx-GSE5281-Unnamed_370
Caption: infection (Fig. 1a and Supplementary 1). Pathway Analysis of upregulated genes showed AGE-RAGE and p5**3**  Supplementary Information 3
Genes (37): BTRC CBY1 CEP83 CLTC CNST COX11 DDX20 DMAC1 EEF1A1 ELMOD2 ENO1 GRK4 IPO7 JARID2 KLF6 LMAN2 MPC2 NFS1 NRBF2 OSCP1 PJA2 PLCG2 RAB6A RPL10A RPS21 RPS6KA5 SGMS1 SLC2A13 SNRPE SPPL2A SRRM2 TMEM203 TMEM243 USE1 VTA1 WDR55 ZC3H10

Column: 41598_2023_30892_MOESM3_ESM.xlsx-GSE5281-Unnamed_371
Caption: infection (Fig. 1a and Supplementary 1). Pathway Analysis of upregulated genes showed AGE-RAGE and p5**3**  Supplementary Information 3
Genes (38): ADK AHCTF1 ATG2B CAMTA1 CARF CASKIN2 CDYL2 COPZ1 CRMP1 CYC1 DCAF5 DNAAF10 ETV6 GLUL GNPTG HECTD1 JADE2 KLHL28 MCM7 MKNK1 MKRN1 PAPOLA PDK3 POLR3B PPP1CB PPP1R7 PSIP1 RNMT SELENOI SLC35H1 SNRPB TERF1 TMEM256 TTC27 UBL7 VPS16 WDTC1 ZFP36

Column: 41598_2023_30892_MOESM3_ESM.xlsx-GSE5281-Unnamed_372
Caption: infection (Fig. 1a and Supplementary 1). Pathway Analysis of upregulated genes showed AGE-RAGE and p5**3**  Supplementary Information 3
Genes (38): ADO ANKRD11 ANKRD54 ATP2A2 C2CD5 CDK19 CELSR3 CNOT10 FARSB FDPS HECTD2 HELB HNRNPD HYCC2 IFT52 IRF2BP1 MAEA MAT2B MCL1 MCM8 METTL21A MORC2 NDC1 NIF3L1 PLCB4 PLIN2 PLS1 PODNL1 RAB18 RCN3 ROPN1L SLC35A5 SLC6A19 TMEM205 UBC UBE2N WDR89 ZNF91

Column: 41598_2023_30892_MOESM3_ESM.xlsx-GSE5281-Unnamed_373
Caption: infection (Fig. 1a and Supplementary 1). Pathway Analysis of upregulated genes showed AGE-RAGE and p5**3**  Supplementary Information 3
Genes (37): AK2 BANF1 BLTP2 BNIP1 CCND2 CEP63 CFL1 COQ10B DCAF4 DHRSX DNAJC14 DRG2 EXOC4 GLI2 HELQ HMGB1 HNRNPC HNRNPUL1 HSBP1 IL1R1 MAGI1 MAP2K2 MTHFD2L PDK2 POLR2B RCN2 RMDN3 RPL18 SETD4 SLC44A1 SPECC1 TAF1B TRAPPC3 UBE2B UBE2K VPS35 WDR55

Column: 41598_2023_30892_MOESM3_ESM.xlsx-GSE5281-Unnamed_374
Caption: infection (Fig. 1a and Supplementary 1). Pathway Analysis of upregulated genes showed AGE-RAGE and p5**3**  Supplementary Information 3
Genes (37): BANF1 COPZ1 DROSHA EHD1 EIF2S1 EXOC1 EXOC6 FAM3C FARSA GALK2 GNG4 HECA HNRNPUL2 JUNB KLHL28 MAP2K2 MKKS MRC2 MTO1 NAV3 NR1D2 OSBPL8 PDK1 PHB1 PHF12 PHF20 PITPNC1 PPTC7 PRXL2B SLC11A2 SLC35F5 SMAD4 SSR2 USP8 VPS45 ZNF101 ZNF746

Column: 41598_2023_30892_MOESM3_ESM.xlsx-GSE5281-Unnamed_375
Caption: infection (Fig. 1a and Supplementary 1). Pathway Analysis of upregulated genes showed AGE-RAGE and p5**3**  Supplementary Information 3
Genes (35): AFF1 CKB COG2 COX20 CPSF3 CTDP1 DCAF7 DNAJB11 ELF4 ESD EXOC4 FKBPL GAS7 GTF2F1 IER3 ITPA KLHL21 MAP2K4 MEX3C PPIL3 RALBP1 SETD6 SLC6A6 SLIT1 SRRM2 STXBP3 TBP TMEM208 TMEM230 TPRA1 TRAPPC1 VPS54 YTHDF2 ZFHX2 ZNF768

Column: 41598_2023_30892_MOESM3_ESM.xlsx-GSE5281-Unnamed_376
Caption: infection (Fig. 1a and Supplementary 1). Pathway Analysis of upregulated genes showed AGE-RAGE and p5**3**  Supplementary Information 3
Genes (38): ARRDC2 ATG2B BNIP2 CACNB1 CSK CSTF3 DDX18 ELL2 FANCI FIBP GGH GLS GPR37L1 IPMK KLHL20 KLHL22 LMO4 NIBAN1 NUP50 OSBPL3 PFKM PLAA PLIN3 PTK2B RPL36A-HNRNPH2 SENP6 SRA1 TERF2 TIMM9 TNPO2 TTC32 TUBB4B UBE2B UBE2M UBL3 USP7 WASHC4 ZNF346

Column: 41598_2023_30892_MOESM3_ESM.xlsx-GSE5281-Unnamed_377
Caption: infection (Fig. 1a and Supplementary 1). Pathway Analysis of upregulated genes showed AGE-RAGE and p5**3**  Supplementary Information 3
Genes (37): ADAMTSL4 ADSS2 ATG16L1 CDK9 CDKN2D CEP57 CHI3L2 COA3 COA7 COQ9 CUEDC2 DIMT1 DOLK FARSB GART GEMIN6 GTF3A HIPK1 HNRNPL KLHL22 KRI1 MAP2K1 OTULINL PTK2B PUS1 PYGO2 RBM3 RELCH RPS19 SCFD1 SELENOP SLC22A5 TMEM209 TTC31 USO1 VPS18 XPO5

Column: 41598_2023_30892_MOESM3_ESM.xlsx-GSE5281-Unnamed_378
Caption: infection (Fig. 1a and Supplementary 1). Pathway Analysis of upregulated genes showed AGE-RAGE and p5**3**  Supplementary Information 3
Genes (37): APOLD1 ARL6IP6 BTG1 CREB3L2 CRY1 CSTF3 DSTN EXOC4 FARS2 FIG4 FLCN GPATCH11 HNRNPK HP1BP3 KLHL24 M6PR MAP2K2 MLXIP MRTFA NMRAL1 NUP43 PDCD10 PPIG RCAN1 RSPO2 RUNX3 SLC30A5 TBCE TM9SF3 TMEM169 TTC14 VIRMA VRK3 WDR48 WDR74 ZER1 ZNF341

Column: 41598_2023_30892_MOESM3_ESM.xlsx-GSE5281-Unnamed_379
Caption: infection (Fig. 1a and Supplementary 1). Pathway Analysis of upregulated genes showed AGE-RAGE and p5**3**  Supplementary Information 3
Genes (37): AFG3L2 ARPC1B ATAD3A CAPRIN2 CASK CHN2 CLVS1 CSTF1 CSTF2 CUEDC1 DBP DYRK1A EHD4 GET3 IGF2R KAT6A MGME1 NFIA P4HA1 PAAF1 PPP1R7 RRP12 SETD3 SRRM3 STRADA SYNGR3 TBC1D23 TBCC THNSL1 TIMM8B TVP23B USE1 WDR75 YTHDF2 ZNF365 ZNF599 ZSCAN32

Column: 41598_2023_30892_MOESM3_ESM.xlsx-GSE5281-Unnamed_380
Caption: infection (Fig. 1a and Supplementary 1). Pathway Analysis of upregulated genes showed AGE-RAGE and p5**3**  Supplementary Information 3
Genes (37): ADCK2 AQR CCDC90B CDK11A CEP68 CLASRP CLK2 CLTB COPS3 DHDDS EIF4G2 FAM91A1 GGPS1 HNRNPD IL10RB IL9R MLEC MORF4L1 MYSM1 NUCLEOLIN OCRL PARP2 PPIA RFWD3 RRP15 RTTN SC5D SCRIB SETD6 SLC35A3 TIAM1 TTC14 TTI2 UBE2N UBN1 USB1 ZC3H7B

Column: 41598_2023_30892_MOESM3_ESM.xlsx-GSE5281-Unnamed_381
Caption: infection (Fig. 1a and Supplementary 1). Pathway Analysis of upregulated genes showed AGE-RAGE and p5**3**  Supplementary Information 3
Genes (37): ADCK5 ALS2 BOLA3 CEP83 CLTA CNOT3 COG8 CSAD EEF1A1 EYA2 GANC GNL2 KDM5A LANCL1 LEMD3 MLST8 PAWR PCGF2 PCYOX1L PGP PLEC RNF187 SC5D SF3B5 SLC30A1 SMOX TAB3 TTC13 TTC27 UBE2A UBE2S USP1 VCP VPS35 ZDHHC17 ZNF318 ZNF589

Column: 41598_2023_30892_MOESM3_ESM.xlsx-GSE5281-Unnamed_382
Caption: infection (Fig. 1a and Supplementary 1). Pathway Analysis of upregulated genes showed AGE-RAGE and p5**3**  Supplementary Information 3
Genes (38): ADPGK AMFR ARMC1 ATP2B2 ATPSCKMT BRD7 CDKN2D CLDND1 CTDSPL FARS2 FYCO1 GNB2 HNRNPC HS1BP3 IFT46 LAMTOR4 MANBAL MLF2 MORF4L1 MPHOSPH10 MPV17 MRPS18C PCGF3 PDIA6 RALB SLC35E1 SMG8 TAB2 TCTA TERF2 TIMM17B TPP2 TSG101 TSSK6 TTC17 TTLL12 USP36 WDR35
